Paper: PMC11457336
Source: Rummagene, which extracts columns of genes from supplementary tables. Genes are given as human symbols even where the study used another organism, and not in the table's order.

Column: 13059_2024_3404_MOESM4_ESM.xlsx-Sheet1-Unnamed_0
Genes (11): CALCA CCL2 CCL5 CXCL10 CXCL9 IL2 IL3 IL6 IL9 LIF VEGFA
